Paper: PMC11291277
Source: Rummagene, which extracts columns of genes from supplementary tables. Genes are given as human symbols even where the study used another organism, and not in the table's order.

Column: 41586_2024_7612_MOESM1_ESM.pdf-3-Protein; 41586_2024_7612_MOESM1_ESM.pdf-4-Protein
Genes (21): COL10A1 COL11A1 COL11A2 COL18A1 COL1A1 COL1A2 COL21A1 COL22A1 COL23A1 COL24A1 COL27A1 COL2A1 COL3A1 COL4A5 COL4A6 COL5A1 COL5A2 COL5A3 COL6A2 COL7A1 COL9A1
